Gene lists read by software from the paper's tables and supplementary files (Rummagene). Names were converted to human gene symbols, whatever the organism studied; row order is not kept.

Genes (1543): A4GALT, AACS, AARSD1, ABCC1, ABCE1, ABCF2, ABHD1, ABI1, ABL2, ABR, ABRAXAS2, ABTB2, ACAN, ACAP2, ACBD3, ACOT7, ACSL4, ACTN4, ACTR2, ACTR3, ACVR1, ACVR1B, ADAMTSL4, ADGRA3, ADGRG2, ADPRS, ADRM1, ADSS2, AEBP2, AFAP1L2, AFF3, AFG2B, AFG3L2, AGFG1, AGGF1, AGPAT2, AGPAT4, AGPAT5, AHCTF1, AIDA, AIG1, AK3, AKAP10, AKAP13, AKNA, ALCAM, ALDH1L2, ALG9, ALOX12B, AMER2, AMMECR1, AMMECR1L, AMOTL1, AMPD2, AMZ2, ANK1, ANKFY1, ANKHD1, ANKIB1, ANKRD13C, ANKRD28, ANKRD49, ANO6, ANP32B, ANXA11, ANXA3, ANXA7, ANXA8, AOC2, AOC3, AP2S1, APAF1, APOBR, APPBP2, APRT, AQP9, AQR, ARF1, ARF5, ARF6, ARHGAP1, ARHGAP17, ARHGAP21, ARHGAP31, ARHGAP44, ARHGAP5, ARHGEF10L, ARHGEF17, ARHGEF2, ARHGEF40, ARHGEF5, ARHGEF7, ARID1A, ARL15, ARL6IP5, ARL8A, ARMC1, ARPC1A, ARPC1B, ARPC2, ARPC5, ARSA, ARSB, ARSG, ARSJ, ASAH1, ASB6, ASNS, ASPNAT, ASTN2, ASXL1, ATAD3A, ATF2, ATF5, ATF6, ATG14, ATOSB, ATP10A, ATP11C, ATP13A3, ATP1B2, ATP2B1, ATP6AP1, ATP9B, ATXN2L, B3GNT2, B3GNT9, B4GALT1, B4GAT1, BACE2, BAG2, BAHCC1, BAIAP2L1, BATF3, BAZ1A, BCAN, BCAT1, BCL10, BCL2L1, BCL6, BCOR, BEAN1, BICD2, BID, BIRC6, BLOC1S2, BLZF1, BMP6, BMPER, BOD1, BPIFC, BPNT2, BRD1, BRD4, BROX, BTD, BZW1, C1GALT1, C1QTNF1, C3, C4B, CACNA1A, CACNA1D, CACNG4, CALM2, CAMK1D, CAMSAP1, CAP1, CAPN1, CAPN15, CAPN2, CARD19, CAV2, CBLL1, CCDC186, CCL5, CCM2, CCN2, CCNE2, CCNYL1, CCT3, CCT4, CCT5, CD14, CD164, CD24, CD47, CD82, CD83, CD9, CD99L2, CDC42BPB, CDC42SE1, CDC42SE2, CDK12, CDK16, CDK5R1, CDO1, CDR2, CDSN, CDV3, CEACAM1, CEBPZ, CEP76, CEP85, CEPT1, CFL2, CGNL1, CGREF1, CHADL, CHCHD2, CHCHD4, CHD5, CHEK1, CHMP1B, CHMP4B, CHMP7, CHPF2, CHST11, CHST14, CHST2, CHST7, CIC, CISH, CKAP4, CLCF1, CLCN5, CLIC4, CLINT1, CLNS1A, CLTA, CLUH, CMIP, CMTM3, CMTM4, CNBP, CNNM2, CNOT12, CNOT6, CNOT6L, CNOT7, COA5, COBL, COL15A1, COL28A1, COL4A5, COL4A6, COL5A3, COL6A1, COL6A2, COL6A3, COL8A2, COMT, COPS8, COQ4, COX4I2, COX8A, CP, CPD, CPM, CPNE1, CPSF1, CPSF2, CPSF7, CPT2, CPXM2, CR2, CREB3, CREB3L1, CRK, CRLF1, CRLS1, CRYAB, CRYBG1, CRYBG3, CSF1, CSF2, CSGALNACT1, CSNK1G3, CSNK2A2, CSPG4, CSTB, CSTF2T, CTIF, CTNNA1, CTSD, CTSL, CTTN, CUBN, CUL3, CXCL1, CXCL14, CXCL16, CXCL2, CXCL3, CXCL5, CYB5R3, CYFIP1, CYFIP2, CYP26B1, CYP27B1, CYP7B1, CYRIA, DAGLA, DAPP1, DBI, DCAF1, DCAF10, DCAF12, DCAF13, DCUN1D5, DDIT4L, DDOST, DDR2, DDX10, DDX21, DDX47, DDX6, DEGS1, DENR, DERL2, DHCR24, DHRS3, DHX15, DHX37, DHX40, DIO2, DIP2C, DKC1, DLC1, DLD, DLGAP4, DLL1, DLST, DNAH10, DNAJA2, DNAJA3, DNAJB4, DNAJB9, DNAJC16, DNAJC5, DNM1L, DOK4, DOK5, DPH7, DPY19L1, DPYSL3, DSE, DSG2, DST, DTWD1, DUS1L, DUSP10, DUSP22, DYNC1H1, DYNC1LI1, DYNC1LI2, DYRK2, E2F3, E2F4, EAF1, EEA1, EEF1E1, EEIG1, EEIG2, EFHD2, EFNA1, EFNB1, EGFR, EHD2, EHD3, EIF1AD, EIF2AK3, EIF2AK4, EIF2S1, EIF2S2, EIF3A, EIF3C, EIF3D, EIF3G, EIF4A1, EIF4E2, EIF4E3, EIF4EBP1, EIF4G1, EIF4G2, EIF5A, EIF5B, EIF6, ELAVL1, ELF1, ELK3, ELL2, ELOVL1, ELOVL7, ELP5, EMB, EMC6, EMILIN1, EML1, EMP1, EMP2, EMP3, ENDOD1, ENPP4, ENTPD4, ENTREP2, EPB41L1, EPC2, EPN2, EPRS1, ERAP1, ERBB4, ERBIN, ERG, ERG28, ERGIC2, ERICH2, ERN1, ESF1, ETF1, ETS1, ETV3, ETV6, EXOC3L4, EXOSC1, EXTL1, EYA3, EZH1, FADS1, FADS3, FAM114A1, FAM120A, FAM133B, FAM180A, FAM20C, FAM219A, FAM222B, FAM91A1, FAS, FAT1, FAT4, FBN1, FBRS, FBXL3, FBXO28, FBXO30, FBXO38, FBXO45, FBXO7, FBXW11, FDFT1, FGD5, FGF18, FGF2, FGF7, FGFR1, FGFR2, FIP1L1, FKTN, FLII, FLNB, FLRT2, FLYWCH1, FMN1, FMNL3, FMR1, FNDC3B, FNDC5, FOXK1, FOXK2, FOXO1, FOXP4, FOXS1, FRAS1, FRMD4A, FTCD, FTSJ3, FXYD3, FXYD5, FYN, FYTTD1, G3BP1, GABPB1, GALNT3, GALNT4, GAPVD1, GAR1, GARIN3, GBP6, GCH1, GCLM, GCNT1, GDNF, GEMIN5, GFPT2, GFRA1, GHITM, GIT1, GJA1, GLCE, GLIS1, GLIS3, GNA13, GNA14, GNAI3, GNB4, GNG2, GNG5, GNL3, GNPTAB, GOLGB1, GOLPH3L, GOLT1B, GON4L, GORASP2, GOSR2, GP1BB, GPALPP1, GPC1, GPC3, GPHA2, GPR27, GPR68, GPRC5B, GRAP, GRK2, GRPEL2, GRWD1, GSAP, GSDME, GSE1, GSPT1, GSR, GTF2F2, GTF3C4, GUCD1, GXYLT2, GYS1, HACD2, HAL, HAO1, HAPLN4, HARS1, HAS2, HAX1, HEATR5A, HECTD1, HERPUD2, HFE, HGS, HIF1A, HIPK2, HIVEP1, HIVEP2, HIVEP3, HK1, HK2, HM13, HMGA2, HMGB1, HNRNPA0, HNRNPF, HOMER2, HOMEZ, HPRT1, HS3ST3B1, HSPA13, HSPA9, HSPBAP1, HYCC1, IBTK, ICAM1, ICOSLG, IDO2, IER3, IER3IP1, IFITM3, IFNGR2, IGF2BP1, IGF2BP2, IGFBP2, IGSF3, IGSF9B, IKBKE, IL13RA1, IL15RA, IL1R1, IL1RAP, IL31RA, IL33R, IL36A, IL36R, IL4I1, IL4R, IL6ST, IMP4, INHBA, INTS13, INTS5, IPO5, IPO7, IPPK, IREB2, IRF4, IRX5, ISG20L2, IST1, ITCH, ITGA2, ITGA5, ITGA6, ITGA9, ITGAV, ITGB3, ITM2A, ITPRIPL2, JADE2, JAGN1, JAK1, JAK2, JDP2, JTB, KALRN, KANK1, KANSL3, KCNK1, KCNK10, KCNK3, KCNK5, KCNQ4, KCTD10, KCTD21, KCTD4, KDELR1, KDELR2, KDM1B, KDM2A, KDM7A, KHK, KIF21A, KIF26B, KIF3B, KIF5B, KIFC3, KLF3, KLHDC2, KLHDC3, KLK8, KMT2B, KPNA3, KRT13, KRT36, KTI12, LAMB2, LAMC1, LANCL2, LANCL3, LARGE1, LARP1B, LARP4, LARP4B, LARS1, LAS1L, LATS1, LBP, LCAT, LCN2, LDHB, LDLRAD3, LEMD2, LEO1, LGALS3, LGALSL, LHFPL6, LIFR, LIMCH1, LIN7C, LITAF, LLPH, LMAN2, LMO4, LNX1, LONP1, LONRF1, LOX, LOXL4, LPAR1, LPCAT1, LPCAT3, LPGAT1, LPIN2, LRATD2, LRCH1, LRIG1, LRRC17, LRRC58, LRRC59, LRRC61, LRRC8B, LRRC8C, LRRC8D, LSAMP, LTBP4, LTBR, LUM, LURAP1L, LUZP2, LY75, M6PR, MAB21L3, MACROH2A1, MAML1, MAML2, MAMLD1, MAN2A1, MAN2B1, MAP1A, MAP2K3, MAP3K6, MAP7D2, MAPK1IP1L, MAPK6, MARK1, MARK3, MARK4, MAST4, MATN4, MAX, MB21D2, MBD1, MBNL2, MBOAT1, MCAT, MCFD2, MCRS1, MDFIC, MDH2, ME1, MECOM, MED13L, MED19, MEDAG, MELTF, MESD, METAP1, MEX3C, MFAP2, MFHAS1, MFN1, MGAT4B, MGAT5, MGLL, MICALL1, MICU1, MID1IP1, MID2, MIER2, MIF4GD, MINDY1, MINK1, MINPP1, MIOS, MKRN1, MLLT6, MMP10, MMP12, MMP13, MMP2, MMP28, MMP3, MOB1A, MOB3B, MOGS, MR1, MRAS, MRPL12, MRPL45, MRPS2, MRPS27, MSL2, MSN, MT-ATP8, MT-CO1, MT-CO2, MT-CO3, MT-ND1, MT-ND2, MT-ND4, MT-ND4L, MT-ND5, MT-ND6, MTAP, MTCL2, MTMR6, MTPAP, MTPN, MTSS2, MTX2, MUSK, MUSTN1, MVD, MXD4, MYBBP1A, MYBPH, MYDGF, MYLK2, MYO10, MYO19, MYO1E, MYO1G, MYO9A, N4BP1, NAA20, NACC1, NADK, NARS1, NAV1, NBAS, NBL1, NCKAP1, NCKAP1L, NCLN, NCOA6, NCOR2, NCSTN, NDFIP2, NDRG1, NDRG3, NDST2, NECTIN3, NEDD4L, NEK1, NEK6, NEURL3, NFATC1, NFE2L1, NFE2L2, NFKB1, NFKBIL1, NFXL1, NGEF, NGF, NHLRC2, NHP2, NIBAN1, NIFK, NIP7, NLRP3, NMD3, NMNAT2, NMT1, NOC2L, NOC3L, NOCT, NOD1, NOD2, NOL9, NOP14, NOP16, NOP2, NOP58, NOP9, NOS1, NOTCH2, NOTUM, NPLOC4, NPR3, NPTN, NRF1, NRG2, NRP2, NRXN2, NSD2, NSFL1C, NSG1, NSUN2, NT5C1A, NUFIP2, NUMB, NUMBL, NUP160, NUP54, NUP62, NUP88, NUP93, OAF, OGA, OGN, ORAI2, OSBPL11, OSMR, OTOR, PABPC1, PABPC4, PACSIN2, PAFAH1B1, PALM2AKAP2, PAMR1, PANK3, PAPPA, PATL1, PCBP1, PCDH1, PCDHGC4, PCF11, PCK2, PCNX1, PCOLCE2, PCSK6, PDCD6IP, PDE1A, PDE1B, PDE8A, PDGFA, PDGFB, PDIA5, PDLIM4, PDPN, PENK, PERM1, PES1, PEX5, PGS1, PHC2, PHF10, PHF13, PHGDH, PHLDB1, PHRF1, PHTF1, PIEZO1, PIGM, PIGQ, PIK3CB, PIK3CD, PIK3R5, PIM2, PIP4K2A, PIP4P2, PITPNB, PITPNC1, PITPNM1, PITRM1, PKN3, PKP4, PLA2G4A, PLA2G4E, PLAA, PLAGL2, PLAUR, PLCD1, PLEC, PLEKHA1, PLEKHA5, PLEKHA6, PLEKHB2, PLEKHN1, PLET1, PLIN3, PLOD1, PLOD3, PLPBP, PLPP1, PLPP3, PLXNA1, PLXND1, PMP22, PODXL2, POLH, POLR1B, POLR1D, POM121, PON2, POR, POU2AF3, PPAN, PPARD, PPARG, PPFIBP1, PPM1H, PPM1L, PPP1CC, PPP1R10, PPP1R11, PPP1R18, PPP2R5A, PPP3CB, PPP4R2, PPP4R3A, PPRC1, PPTC7, PRDM4, PRDM6, PREB, PREP, PRG4, PRKAR1B, PRKCA, PRKCE, PRMT2, PRMT5, PRR13, PRSS56, PRXL2B, PSAT1, PSEN1, PSMA4, PSMA6, PSMC2, PSMD1, PSMD2, PSMD4, PSMD7, PSME3, PTBP1, PTGES3, PTGFRN, PTGR3, PTGS2, PTPMT1, PTPN12, PTPN14, PTPN2, PTPN23, PTPRE, PTPRJ, PTTG1IP, PTX3, PUM1, PUM2, PUM3, PVR, PWP1, PWP2, PXDC1, PXN, PYGB, QKI, QRICH1, QSOX2, QTRT2, RAB10, RAB11FIP1, RAB11FIP4, RAB11FIP5, RAB12, RAB18, RAB20, RAB22A, RAB31, RAB35, RAB3GAP2, RAB5A, RAB5B, RAB8A, RABGEF1, RAC1, RAD21, RAD23B, RAD54L2, RADIL, RALB, RAMP2, RAN, RANBP1, RANBP2, RANGAP1, RAP1GAP2, RAP2B, RAP2C, RAPGEF5, RAPH1, RARS1, RARS2, RASA1, RASAL2, RASSF8, RBBP5, RBBP6, RBBP8, RBFOX1, RBM15B, RBM19, RBM34, RBM8A, RBPMS, RBX1, RCC1, RDH11, RDH13, RDH14, RDX, RERE, RETREG2, RETREG3, REV3L, RFX5, RGMA, RGS16, RHBDD1, RHNO1, RHO, RHOC, RHOF, RHOG, RHOJ, RHOU, RIBC1, RIC8A, RIN2, RIPK2, RIPOR1, RLIM, RMND5A, RNASE4, RND1, RNF103, RNF111, RNF144B, RNF182, RNF19A, RNF19B, RNF24, RNF4, RNPEPL1, ROBO1, ROCK1, ROCK2, ROR1, RPL10, RPL36AL, RPN1, RRAS, RREB1, RRN3, RRP36, RRP7A, RSL1D1, RSPRY1, RTN4, RXRB, S100A10, S100A11, S100A13, S100A6, S1PR1, S1PR2, SAMD11, SAMD4B, SAMD5, SAMHD1, SAP30BP, SASH1, SAV1, SBDS, SCAF8, SCARA5, SCARB2, SCFD2, SCIN, SCN1B, SCO2, SCUBE3, SDC3, SEC11C, SEC14L1, SEC16A, SEC24D, SEC61A1, SELENOI, SEMA3E, SEMA4A, SEMA7A, SENP6, SERP1, SERPINF1, SERPING1, SERTAD2, SESN2, SETD5, SF3A2, SF3B3, SF3B4, SF3B5, SFR1, SFSWAP, SFT2D1, SFT2D2, SH2B3, SH2D4A, SH3KBP1, SH3PXD2A, SH3PXD2B, SH3TC2, SHB, SHF, SHISA6, SHMT2, SHOC2, SHQ1, SHROOM4, SIAH1, SIPA1L1, SIPA1L2, SLC11A2, SLC16A1, SLC1A1, SLC1A4, SLC1A5, SLC1A7, SLC20A1, SLC22A23, SLC22A4, SLC25A45, SLC25A46, SLC26A7, SLC28A3, SLC2A10, SLC30A4, SLC30A6, SLC35B4, SLC35F5, SLC35F6, SLC38A1, SLC38A2, SLC38A7, SLC39A13, SLC39A2, SLC39A9, SLC43A3, SLC49A4, SLC4A8, SLC61A1, SLC66A2, SLC71A1, SLC7A11, SLC7A2, SLC7A6, SLC7A7, SLC7A8, SLC9A1, SLCO2A1, SLCO5A1, SLK, SLPI, SLU7, SLURP1, SMAD1, SMAD3, SMAD4, SMAD5, SMAP1, SMAP2, SMG1, SMG8, SMIM3, SMNDC1, SMOC1, SMOX, SMURF1, SMYD5, SNCG, SNRPA1, SNX9, SOAT1, SOAT2, SOD2, SOD3, SORBS3, SOS2, SPATA2, SPCS2, SPCS3, SPIRE1, SPRYD3, SPRYD4, SPTLC2, SQLE, SRC, SREBF2, SRP54, SRPRA, ST3GAL1, ST6GAL1, STARD4, STAT5A, STAT5B, STAT6, STAU1, STBD1, STC2, STK10, STN1, STRAP, STX11, STX6, SUCO, SULF1, SUMO1, SUN2, SV2C, SYDE1, SYK, SYNCRIP, SYNE2, SYNGR2, SYNPO2, SYS1, SYT7, SYVN1, TACC2, TAF4B, TAFA5, TAOK1, TAOK3, TAP2, TAPBP, TASOR2, TATDN2, TAX1BP1, TBC1D10A, TBC1D15, TBL3, TBX15, TBX3, TBX6, TCERG1, TCN2, TCP1, TCP11L2, TEAD1, TEAD4, TENT5A, TEX10, TEX2, TEX26, TEX264, TFB2M, TFG, TGFB2, TGFBI, TGFBR2, TGIF1, TGM1, THOC6, TIAM1, TIAM2, TIMM10, TIMM23, TIMP1, TJP2, TLCD3A, TLE3, TLK1, TLL1, TLN1, TLNRD1, TLR2, TM9SF3, TM9SF4, TMA16, TMC8, TMED5, TMEFF1, TMEM100, TMEM106C, TMEM11, TMEM115, TMEM123, TMEM131L, TMEM154, TMEM184B, TMEM214, TMEM43, TMEM47, TMEM51, TMEM63B, TMEM65, TMF1, TMOD3, TMSB10, TNFAIP1, TNFAIP2, TNFRSF11B, TNFRSF1B, TNFRSF21, TNIP1, TNK2, TNPO3, TNS3, TOLLIP, TOMM40, TOMM5, TOMM70, TOR1B, TPBG, TPCN1, TPCN2, TPD52L2, TPM3, TRAF1, TRAF2, TRAF6, TRAPPC4, TRAPPC6B, TRIM27, TRIM35, TRIM47, TRIM56, TRIO, TRMT44, TRPM6, TRPV4, TSHZ1, TSPAN5, TSPAN8, TSPO, TSR1, TTC9, TTI2, TTYH2, TWNK, TXN, TXNDC5, TXNDC9, TXNL1, TXNRD3, UBA3, UBE2D3, UBE2F, UBE2G2, UBE2I, UBE2J1, UBE2J2, UBE2L3, UBE2N, UBE2V1, UBE2Z, UBE3A, UBE4B, UBIAD1, UBOX5, UBQLN1, UBTF, UBXN7, UCMA, UGDH, UGT1A10, UGT1A9, UHRF2, UNC80, UPP1, UQCRC1, UQCRFS1, URB1, USO1, USP10, USP24, USP4, USP7, USP8, USPL1, UTP23, UTP4, UTP6, VCP, VDAC3, VEZF1, VIPR1, VLDLR, VPS13D, VPS25, VPS35, VPS36, VPS37A, VPS4B, VPS54, VSIR, WAC, WAPL, WASHC4, WBP1L, WDR1, WDR12, WDR25, WDR3, WDR36, WDR43, WDR48, WDR5, WDR55, WDR75, WDR77, WDR83OS, WFIKKN2, WIF1, WIPI2, WNT10B, WNT11, WWTR1, XBP1, XPO4, XPO5, XPOT, XYLT1, YAE1, YARS2, YBX3, YES1, YPEL2, YPEL3, YTHDC1, YTHDF1, YTHDF2, ZBTB39, ZBTB46, ZBTB7A, ZBTB7C, ZC3H12A, ZC3H12C, ZC3H15, ZC3H18, ZC3H3, ZC3HAV1, ZCCHC12, ZCCHC24, ZDHHC18, ZDHHC3, ZDHHC5, ZDHHC9, ZEB1, ZFAND3, ZFYVE1, ZHX2, ZKSCAN3, ZNRF1, ZPR1, ZRSR2, ZSWIM6, ZSWIM8, ZYG11B, ZZZ3
Column: supp_075176.120_Supplemental_Tables.xlsx-Supplemental_Table_S9-Up_in_KO_mice_2
Caption: Supplemental Material

Genes (280): ACOX2, ACSS2, ACTA2, ACTB, ACTG1, ADAM9, ADAMTS1, ADAMTSL1, ADD3, ADIRF, AHNAK, AK5, AKAP12, AKR1B1, AKR1C2, AKR1C3, AKR1C4, ALDH3A2, ALDH7A1, ALPK2, ANGPT1, ANKRD13A, ANKRD29, ANTXR2, ASAP1, ATF3, ATP6V0E2, ATP6V1B2, ATP9A, BASP1, BDKRB1, BGLAP, BNC2, C1R, C1orf54, CACNB3, CALD1, CAMK2N1, CASP4, CAVIN1, CBR3, CCDC9B, CCND1, CD248, CDH11, CDH2, CEMIP, CFH, CFI, CHI3L1, CITED2, CLDN11, CLMP, CMKLR2, CNKSR3, CNN2, CNTNAP1, COL14A1, COLEC12, COMMD7, COPRS, CPA4, CRIM1, CTNNAL1, CTSB, CTSK, CTSL, CTXN1, CUL4B, CXCL12, CXCL8, CYP1B1, DAB2, DOCK11, DOP1B, DPYSL2, DRAM1, DUSP1, DUSP6, EBF3, ECI2, ECM1, EFEMP1, EFNB2, EGR1, EGR2, ERRFI1, ESYT1, EVA1A, EXT1, FAR2, FBLN1, FBLN5, FBN2, FEZ1, FHL2, FHOD3, FLNC, FLOT2, FNBP1, FOS, FOSB, FOXQ1, FST, FTH1, FYCO1, G6PD, GAS1, GAS6, GBP2, GEM, GLIPR1, GLIPR2, GNG11, GNG12, GPD1L, GPNMB, GPR162, GPX1, GPX4, GYPC, HEG1, HEPH, HSD17B11, HSPA8, HSPH1, IFFO1, IFI16, IGFBP4, IGFBP6, IL17D, IL6, INSIG1, ITGB5, ITGBL1, ITPRIP, JUN, KAT2B, KCNJ2, KCNK2, KIAA1217, KITLG, KLF6, KLF9, KRT19, KRTAP1-3, KRTAP1-5, LAMA3, LAMA4, LAMB1, LAMP2, LARP6, LDB2, LDLR, LGALS1, LIPA, LMNA, LOXL1, LPIN1, LPXN, LRRC20, LRRN3, LXN, LYPD1, MACIR, MAP1B, MAPKAPK3, MAT2A, MCL1, MDK, MEGF6, MFAP5, MME, MOCS1, MT2A, MVP, MXRA8, MYH10, MYH9, MYL9, MYLK, MYOF, NABP1, NBPF10, NBPF20, NDP, NETO2, NEXN, NFIB, NHS, NQO1, NR4A2, NRP1, NTNG1, PCDH18, PDE5A, PDE7B, PEA15, PFN1, PITX1, PLAAT3, PLAT, PLCB1, PLEKHG4, POLR2L, POTEF, PPP1R15A, PPP2R2B, PRDM1, PRUNE2, PSME1, PYCARD, QPCT, RAB7B, RASD1, RBPJ, RDH5, RFTN1, RGL1, RGMB, RGS4, SCARA3, SDCBP, SELENOP, SEMA5A, SFRP4, SGK1, SHISAL1, SLC1A3, SLC2A3, SLC2A6, SLIT2, SMAGP, SMS, SNTB1, SOX11, SPOCD1, SPRY1, SRGN, STAMBPL1, STING1, STK17B, STRADB, SUGCT, SVEP1, SVIL, SYNC, SYT11, SYTL2, TAF9B, TAGLN, TAGLN2, TCF12, TEAD2, TENM4, TFRC, TGFBR3, THBS1, TKT, TMEM119, TMEM200A, TMSB15A, TMSB4X, TNC, TNFRSF14, TNFRSF19, TOX2, TPM4, TRIOBP, TUBA1A, UBASH3B, UCHL1, UGCG, VAMP5, VCAM1, VCL, VEGFC, WNT5A, ZFP36, ZYX
Column: supp_075176.120_Supplemental_Tables.xlsx-Supplemental_Table_S9-Down_in_MSC_chond_2
Caption: Supplemental Material

Genes (383): ACER2, ACVR2B, ADAM17, ADGRL2, AEN, AFF4, AGO2, AGO4, AHCYL2, AHDC1, AHRR, ALX1, ANGEL1, ANK2, ANKRD52, AP2A2, APLP2, APOLD1, AQP10, ARID1B, ARID2, ARIH1, ARL4C, ATF7IP, ATG4B, ATL2, ATP2A2, ATP2B2, ATXN7L3, B3GALNT2, BACE1, BAG1, BAHD1, BCL2, BCL9, BCL9L, BRWD3, CABLES2, CACUL1, CAPRIN1, CASD1, CCDC179, CCDC85C, CCNT2, CD274, CDC5L, CDC7, CDH18, CELF1, CELF2, CELSR3, CENPC, CHIC1, CHL1, CISD1, CMTR1, CPE, CXADR, CYTH3, DACH1, DAND5, DCUN1D1, DCUN1D3, DDX11, DDX5, DDX52, DELE1, DENND11, DENND6A, DGKE, DGKG, DNM1, DOCK9, DRP2, DTX4, DYNLL2, E2F7, EGLN3, EIF5A2, ELAVL2, ELOA, EN2, EPHA4, EPOR, ERLIN2, FAF2, FAM199X, FANCA, FBXL20, FBXO21, FBXO44, FBXW7, FCRLB, FGF12, FHL5, FOXG1, FOXP1, FRRS1, FXYD6, G6PC2, GABRB2, GAD2, GAN, GDPD5, GLG1, GLUL, GMFB, GOPC, GPCPD1, GPR12, GPR158, GRHL2, GRM2, GSG1L, HDAC4, HDC, HGF, HIC1, HIF1AN, HLF, HMBOX1, HMGN3, HMGXB4, HNRNPA1, HNRNPA3, HOXA9, HOXB5, HPCAL1, HPCAL4, HS3ST5, HS6ST2, HSPG2, IFRD1, IKZF3, IL21R, IP6K1, IQCJ-SCHIP1, IRGQ, ITK, KAT7, KCNB1, KCNK17, KCTD6, KDM5A, KHDRBS2, KHDRBS3, KIAA0232, KIF1C, KIF2A, KIF5A, KLF4, KMT5B, KPNA1, KPNA4, KRT2, LATS2, LDLRAD4, LRRC4C, LUZP1, LYG2, MAFG, MAGIX, MAP2K6, MAPK1, MAPRE3, MCTS1, MED12L, MEIS2, MELK, MEMO1, MIER3, MKRN2OS, MLLT3, MMP16, MMRN2, MOCS2, MOSMO, MPZL1, MRFAP1, MSH3, MSH6, MSI2, MVB12B, MYB, MYLK4, NAA50, NCAN, NDC1, NECTIN3, NEXMIF, NFAT5, NFATC4, NFYA, NKAIN2, NKAP, NKRF, NNAT, NOMO1, NOMO3, NOVA1, NR1I2, NREP, NRG3, NRIP1, NSF, NSL1, NUP188, NXN, OGFRL1, OLA1, ONECUT2, ORC6, OTUD7B, OTULIN, OTX2, P2RY2, PACSIN1, PAPSS2, PARP2, PCDH11Y, PCDH17, PCDH7, PCDH8, PCGF5, PDE3A, PGBD5, PHF12, PI4KB, PIK3CA, PIP4K2B, PITPNM3, PKD2, PLEKHG3, PLXNC1, POFUT4, POMGNT1, PPIL1, PPM1A, PPP1CB, PRCP, PRKG1, PROX1, PTCH1, PTCHD1, PTPN1, PTPN3, PURA, PXYLP1, PYGO1, RAB27B, RAB30, RARB, RASA2, RASGEF1B, RASSF6, RBFOX2, RC3H1, REL, RELCH, RELT, RFT1, RFX1, RFX7, RHOA, RIOX2, RNF115, RNF152, RNF44, ROBO2, RPL11, RTL3, RUNX1T1, RUSC1, SAMD8, SATB2, SCN1A, SCN3A, SGIP1, SIK2, SIRPA, SIRT1, SKIL, SLAIN2, SLC10A4, SLC25A36, SLC30A3, SLC35B2, SLC5A1, SLC5A3, SLTM, SMARCA2, SMARCC2, SMCR8, SMIM13, SMUG1, SNAP25, SOBP, SOCS4, SOS1, SOX12, SOX4, SP3, SP4, SPPL3, SPRY4, SREK1, SRPX2, SRSF10, SSR2, STAG2, SUZ12, SYNC, TAF1D, TAF2, TAFA1, TBC1D25, TENM1, TENT4A, TET2, TET3, TGIF2, TIFAB, TLL2, TMEFF2, TMEM178B, TMSB15B, TNFRSF8, TNIK, TNKS, TOGARAM1, TPRG1, TRIM33, TRIM39, TRIM71, TRPM7, TRPS1, TSTD2, TTC1, TTN, TTYH3, TXLNG, TYRO3, UBE2H, UBE2Q1, UBN2, UBP1, UBQLN2, UBR1, UBXN10, UFC1, UNKL, USP1, USP34, USP49, USP9X, VANGL2, VAPA, VGLL2, VKORC1L1, VSX2, VTI1A, WDFY1, WDFY2, WDR91, WEE1, WNT9A, XPR1, YWHAZ, ZBTB18, ZBTB20, ZBTB35, ZBTB38, ZC3H6, ZC3H7B, ZFAND5, ZFPM2, ZMYM4, ZNF146, ZNF207, ZNF226, ZNF24, ZNF644, ZNF777
Column: supp_075176.120_Supplemental_Tables.xlsx-Supplemental_Table_S9-Predicted_2
Caption: Supplemental Material

Genes (12): ATXN7L3B, CAPZB, CBL, FBXO33, MAP1LC3A, PAG1, PTEN, RAB21, REEP5, SAR1A, SDC4, SMARCC1
Column: supp_075176.120_Supplemental_Tables.xlsx-Supplemental_Table_S9-Predicted_and_Down_in_OE_HAC_2
Caption: Supplemental Material

Genes (11): CCAR2, CHIC2, DAZAP2, KANSL1, LHFPL2, PAK2, RAB8B, SLC7A1, TLE4, VCPIP1, YWHAG
Column: supp_075176.120_Supplemental_Tables.xlsx-Supplemental_Table_S9-Predicted_and_Down_in_OE_HAC_and_Up_in_KO_mice_2
Caption: Supplemental Material

Genes (25): AKAP11, BMPR2, CDKN1A, CPEB2, EDC4, G0S2, IFI35, IQGAP1, IRAK2, IRAK3, KLHL24, MGAT2, MYADM, NOS2, PARP12, PDE4B, PLSCR1, PTGES, RIOK3, RNF213, SEMA4B, SLC20A2, SPRED1, TMBIM1, ZNFX1
Column: supp_075176.120_Supplemental_Tables.xlsx-Supplemental_Table_S9-Down_in_OE_HAC_and_Up_in_KO_mice_2
Caption: Supplemental Material

Genes (17): DUSP5, GBP1, HMOX1, IFI44, IFI6, IFIT1, ISG15, NFKBIZ, PHLDA1, PLAAT4, PLEKHF1, PSMB8, RND3, STMN3, TAP1, UBE2L6, ZFP36L1
Column: supp_075176.120_Supplemental_Tables.xlsx-Supplemental_Table_S9-Down_in_OE_HAC_and_Down_in_MSC_chond_2
Caption: Supplemental Material

Genes (5): BDNF, CPEB1, MTSS1, NR2F2, RRAGC
Column: supp_075176.120_Supplemental_Tables.xlsx-Supplemental_Table_S9-Predicted_and_Down_in_MSC_chond_2
Caption: Supplemental Material

Genes (69): ARHGAP35, ARMC5, ATP1B1, B3GALNT1, BAK1, BSN, BTG1, CALU, CAND1, CDK6, CHD7, CNEP1R1, CREB1, CTBP1, DAAM1, DDN, FAIM, FGF9, GAB1, GAB2, GPN2, HBP1, HIPK3, HNRNPUL2, HR, HS2ST1, INO80, INO80D, JAG1, KCMF1, KLF5, KPNB1, LARP1, LPP, LSM11, MECP2, MED13, METAP2, NDST1, NUCLEOLIN, NUP153, PAFAH1B2, PCDH10, PEAK1, PIAS2, RAB2A, RAP1B, RBMS1, RNF7, RPS6KA3, RTN3, SCHIP1, SLC35F1, SLC6A9, SON, SPRED2, SRGAP1, SRGAP3, SSR3, SYN1, TAB2, TADA3, TGFA, TSPAN3, TTC39C, UBAP2L, UCK2, USP31, ZC3H4
Column: supp_075176.120_Supplemental_Tables.xlsx-Supplemental_Table_S9-Predicted_and_Up_in_KO_mice_1
Caption: Supplemental Material

Genes (72): ADAM19, ADAMTS5, ANXA2, ARHGAP22, ARHGEF3, ARID5B, BCAR3, CABLES1, CAPG, CAST, CAV1, CCBE1, CCL2, CD44, CS, DCBLD2, DKK3, DOCK10, EBF1, EHD1, ELOVL6, ENC1, EPAS1, ESM1, FJX1, FMNL2, GLRX, HMGA1, IGF2BP3, IRS1, IRX3, ITGA3, ITGB1, KCTD12, LGALS3BP, LIMA1, LRRC32, MAP4K4, MET, MOXD1, MYOF, NINJ1, NPC1, NT5E, NTM, NTN4, OLFML3, PDGFRA, PGD, PLAU, PRRX1, PRSS23, PTP4A2, RAB32, RAI14, RCAN1, RPS6KA2, S100A16, S100A4, SH3BP4, SLC14A1, SOCS5, SPRY2, SQSTM1, TJP1, TM4SF1, TMEM158, TNFAIP8, TPM1, VAT1, ZMIZ1, ZSWIM4
Column: supp_075176.120_Supplemental_Tables.xlsx-Supplemental_Table_S9-Up_in_KO_mice_and_Down_in_MSC_chond_2
Caption: Supplemental Material

Genes (24): ACTA2, ADAM10, ADCY9, ALDH1A3, CEMIP, CISD1, COL4A1, DAAM1, FBXO33, GDF15, HBP1, JAK1, LIPA, MAP1LC3A, MARCKSL1, MTPN, NUDT21, PAX2, RAI14, RCL1, REEP5, SDC4, SLC35D2, SLC7A1
Column: supp_075176.120_Supplemental_Tables.xlsx-Supplemental_Table_S10-Gene
Caption: Supplemental Material

Paper: PMC7566571 (part 6 of 6)
